Paper: PMC5361179
Gene lists read by software from the paper's tables and supplementary files (Rummagene). Names were converted to human gene symbols, whatever the organism studied; row order is not kept.

Column: srep44941.nxml--Cell_Phenotype
Caption: genes, except for GREM1, showed significant differences or tendencies between E and NE phenotypes (**Table 3**)  mRNA of patientsMeanGREM1CD44CDH13COL6A3COL13A1KRT34MMP1MMP2TFPI2THBS1VEGFACDH1KDRTHBD
Genes (15): ADORA2B CDH1 F2R FGF2 GHR HMGB1 IL1A ITGA2 MMP3 NRIP1 PTGS2 SNAI1 SPP1 TGFB2 WNT4

Column: srep44941.nxml--GENE
Caption: genes, except for GREM1, showed significant differences or tendencies between E and NE phenotypes (**Table 3**)  mRNA of patientsMeanGREM1CD44CDH13COL6A3COL13A1KRT34MMP1MMP2TFPI2THBS1VEGFACDH1KDRTHBD
Genes (39): AQP1 BMP4 BMP7 CAV1 CD44 CDH1 CDH13 CDH3 CLDN1 COL13A1 COL1A2 COL4A6 COL6A3 CTSK CXCL14 FAP GREM1 HSPA2 HSPB8 IL1B IL33 IL6 ITGA11 ITGB4 KDR KRT34 LAMA5 MMP1 MMP2 MMP3 PRG4 SNAI1 TFPI2 THBD THBS1 THBS2 VCAN VTN WT1

Column: srep44941.nxml--GEN
Caption: genes, except for GREM1, showed significant differences or tendencies between E and NE phenotypes (**Table 3**)  mRNA of patientsMeanGREM1CD44CDH13COL6A3COL13A1KRT34MMP1MMP2TFPI2THBS1VEGFACDH1KDRTHBD
Genes (14): CD44 CDH1 CDH13 COL13A1 COL6A3 GREM1 KDR KRT34 MMP1 MMP2 TFPI2 THBD THBS1 VEGFA
